Paper: PMC8055679
Source: Rummagene, which extracts columns of genes from supplementary tables. Genes are given as human symbols even where the study used another organism, and not in the table's order.

Column: 41420_2021_426_MOESM1_ESM.docx-0-Gene
Caption: for qPCR (Vazyme, Jiangsu, China). And the PCR primers were listed in Supplementary Table **1**  Supplementary Table 1
Genes (5): ARL6IP5, ERBB2, GATA1, NEDD4, STAT4
